Paper: PMC12140680
Source: Rummagene, which extracts columns of genes from supplementary tables. Genes are given as human symbols even where the study used another organism, and not in the table's order.

Column: ms9-87-3236.nxml-Table_1-Associated_genes
Genes (5): EYA1 MYO7A SLC26A4 STRC TECTA
